Paper: PMC9203278 (part 3 of 5)
Gene lists read by software from the paper's tables and supplementary files (Rummagene). Names were converted to human gene symbols, whatever the organism studied; row order is not kept.

Column: 41556_2022_932_MOESM6_ESM.xlsx-Fig_2e-Names
Genes (1903): MAP1LC3B, EMC1, EEF1D, GDI2, NOMO1, SCAF11, ITCH, P4HB, MIS18A, POLA2, NCOR1, TMEM43, EIF1AX, RNF20, TXN, HMGB1, PTBP2, CDCA7, DNAJB12, PIN4, CCT6A, SMC1A, YES1, EXOC7, EWSR1, TXNDC12, USP48, CGGBP1, DHX37, LARP4, ATAD2, PPP1CA, WDR74, BCAS2, MYEF2, LASP1, ALDH18A1, CGN, CREB1, EIF4A1, BYSL, H1-4, EIF4G2, POGZ, IMMT, POLR3A, SALL2, SNRPA1, BRCA2, PPP1R12C, SGPL1, SON, THOC1, ACTR5, KDM6A, TLE3, LSM12, RAVER1, UBXN4, ARHGAP11A, ABI1, IMP3, RRP15, CNN3, TAF2, LONP1, FTSJ3, HDLBP, NOC4L, MED30, SF3A3, ENO1, BRD9, MBD1, TXLNA, ARID1A, INTS5, C1orf35, BUD31, KANSL2, KHDRBS3, TRIM33, MTA1, EXOSC8, WRNIP1, RSRC1, SRBD1, MCTS1, JARID2, RBM28, LAS1L, RNASEH2A, RBM19, XRN2, PHF5A, INTS2, GRB10, FYTTD1, DAXX, RFC4, RBX1, CHTOP, MTBP, LIN28A, RPS28, ERH, DNTTIP2, CUL3, MPHOSPH8, AP3D1, PRIM2, SETD1A, GLDC, BRCC3, CIRBP, ANKRD11, EIF3D, ABT1, CLASP2, CORO1C, ZNF22, HNRNPA2B1, INTS11, AIFM1, BAIAP2, ZC3H8, TOPBP1, PPIE, INTS8, KPNB1, RDH11, PRKDC, TRIM25, SMC5, CCNA2, ACAA2, RPLP2, BCLAF1, MAP4, GTF2B, PSMD11, MRPS9, CAPRIN1, CCDC59, TMEM214, PPP1R12A, DENR, RPL17, BRD2, CDCA8, PCNP, SF3B5, TIAL1, DROSHA, ACIN1, XRCC5, DDX46, SEC23A, UBTF, PELP1, PML, CDC27, XPC, KLF4, RPL28, MRPS23, ZCCHC8, CDK12, CDCA5, CCNB1, ARFGAP2, LMNA, SLC2A3, TOMM34, PRKRIP1, SF1, CALD1, CORO1B, IDH2, RPN2, KLF3, TUBA1B, DDX54, SURF6, NSMCE4A, SRSF7, PRPF8, SALL4, NOC2L, TOP2A, PKP4, NPAT, RPS8, SAFB2, PWP1, SART3, CDC42, RAD54L, POLR2C, SENP1, SMARCA4, CAPZA1, MYO1C, DHX15, FLNB, RBM39, FKBP4, H1-6, LARS1, MARK2, H1-1, NSD1, PPIL4, STOML2, SNRPD3, PLEKHA7, CCDC12, PMS1, YBX1, FAM32A, BMS1, PLEKHA5, GPD2, STAU1, TCF20, CEBPZ, LYAR, SETD5, TTF1, ZFP57, SUV39H2, TFPT, URB1, TSR1, EEFSEC, UBE2V2, ABRAXAS1, CDC23, KDM4C, BAG1, PHF8, HSPA5, SH3BP1, NVL, LUC7L3, SPCS1, DDX20, CDC37, ZNF593, MCM4, RPS6, RIF1, KRT19, RNPS1, CBX1, CSE1L, PAXIP1, MLLT10, MCM7, TBL1XR1, YLPM1, TARDBP, ANAPC2, DNAJC21, PHF3, CDK2, SGF29, CLK3, ENGASE, ELAVL1, RAB14, CIZ1, DDB1, QSER1, DDX17, PTRH2, PHB2, RYBP, SGO2, CETN3, ARID1B, PHIP, ELP1, NUP133, PGRMC2, CHD7, FUS, GATAD1, UBQLN1, SPTAN1, MRE11, BIRC5, MTA2, TENT4B, RPS9, ANP32B, POLE2, CYB5R3, PAF1, PPM1D, PQBP1, FNBP4, SRCAP, UBQLN4, IPO7, BZW2, EXOC4, PDIA4, KRI1, HTATSF1, DARS1, UNG, NOVA2, NUP93, CEP55, ZFP62, EHMT2, ARF5, VRK3, NFYC, JUP, RIOX2, MPHOSPH10, CCT3, PLEC, MED1, RPS14, UTP3, HNRNPU, NDE1, RPL8, GLYR1, DIDO1, PUF60, ING4, HNRNPL, PAXBP1, WDHD1, PREB, TFAP4, CWC15, NGDN, CDK5RAP3, ZNF496, SLX9, CLPX, ABCF1, SNRPC, MED15, KDM3A, ARHGEF2, DNM2, ERMP1, FH, MTF2, PRDM15, ITGA6, RPL5, RPL37A, BCCIP, SSU72, JMJD1C, SUGP1, HEATR1, TFDP1, PKP2, PSPC1, RBM42, LAMA1, DDX27, PIN1, TLN1, FKBP8, BRIX1, POLR1G, ARL6IP5, NLE1, LIN7C, SAP30, YARS1, TAF5, KMT2D, MGA, AKAP8, PHGDH, EDF1, MYH9, RBM17, ZSWIM3, SMC6, INTS10, STT3B, TFIP11, BRD4, FBL, GET3, PHF12, HSPA8, UTP23, MCM5, INTS6, TRIP12, U2AF1, THOC2, NRM, DPPA2, CPSF1, GLG1, POLR2D, SMAD4, IPO5, INTS1, PAPOLG, HNRNPAB, PRPF4, LMNB1, NUDT16L1, PARP2, RPL7L1, DIS3, PPP2R1A, ADD1, PDIA6, RBM34, TMX2, RUVBL1, EIF4G1, MDN1, SET, BANP, TSLIG3B, YY1, ATXN10, EED, REEP4, BUB3, AP3M1, EFTUD2, DPY30, RPL27, NELFB, SRFBP1, EXOSC6, OLA1, NUP37, CDC20, FRG1, CDKN2AIP, NASP, HMGN1, MKI67, EIF3I, FBXO38, POP4, ICE2, RPL31, PHF10, SMARCC1, BICRA, HASPIN, DNAJC13, EIF2S2, CCNT1, TOR1AIP1, CCDC86, ATF7IP, STRAP, CREBBP, MDH2, ERCC4, PSIP1, KDM5B, COPB1, ST13, SSR3, BRPF1, BRWD1, KRT18, CMAS, TCF7L1, FLNA, CHAMP1, MLLT1, VPS36, DNAJC2, SEC23B, SLC16A1, ANLN, KIF23, DHX9, GDF3, NAPA, COPB2, AHSA1, AURKA, IPO4, NHP2, WDR89, UBXN1, ARRB2, PCNT, EEF1A1, LEMD3, TAF1A, BCORL1, MAT2A, TCOF1, THOC6, LEO1, FAF2, PRCC, MTHFD1, FLOT1, STK24, PCM1, RXRB, CTNNB1, IARS1, TCP1, XAB2, TUBG1, DDX5, KDM6B, CTTN, PHF14, COPS4, SLC27A4, ARPC1B, ABHD12, CCT5, PKN2, SRSF9, EMG1, TRIM71, NMD3, CPSF6, INTS7, NUFIP2, CSTF2, MAU2, YEATS2, UTP14A, LUZP1, DOCK6, SMCHD1, DOCK7, CSNK1D, ACTL6A, SMU1, SPTBN1, TFAM, MBD3, GINS3, HMMR, SRSF2, NARS1, CHD1L, GEMIN4, RPL12, RPN1, VRK1, POLB, BAP1, SEC13, HNRNPH2, POLR2I, FXR1, VASP, SNRPF, LBR, TCEA1, PPIL2, DHX36, H1-10, ACTR3, RPP40, METTL3, NBN, URB2, BTF3, SARNP, SPIN1, RPRD1B, UTP4, RPS12, FADS2, DNMT3L, GEMIN5, GIGYF2, DYNC1H1, RPS10, CTNNBL1, NOL10, MACROH2A1, PNPT1, MRFAP1, ZNF532, API5, PINX1, NCAPG2, LEMD2, KIFC1, KIF11, ZBTB10, ZNF281, MRGBP, EMSY, WAC, EPB41L5, CDK7, SF3B4, AP2A1, UTP18, CHD4, POLE3, ARID4A, CASP8AP2, SUPT5H, CACYBP, RAB5C, RBBP6, CHERP, BRD3, TIA1, LUC7L2, PUM3, PSMD2, SAFB, S100PBP, RPS3, EDC4, GTF2H4, CHAF1B, KLHL7, SSR1, CDH1, UBE2I, PBRM1, EIF4H, RBPMS2, LRIF1, SDAD1, WDR3, DDX21, SNW1, PTGES3, PTPN6, RALY, MAP2K7, GATAD2A, NCLN, SAMM50, METAP2, PICALM, DSN1, PCGF6, ATM, WTAP, PDZD11, CWF19L1, PMF1, TJP1, KTN1, RFC2, ELP2, ANAPC5, BEND3, AAAS, WDR33, LDHB, UACA, CDV3, INO80C, SEC24C, HNRNPUL1, NOL9, RAI14, ARID3B, ATP5PO, KANSL3, RPA2, SLTM, MPHOSPH6, RBM45, EIF3M, TEAD4, CBX3, NCBP1, RECQL5, SEPHS1, BUD13, NCAPD3, NCAPH, DNTTIP1, RARS1, SEC22B, SUV39H1, RPP30, SEH1L, HAUS6, RNF138, MAP1S, SNRPE, PLRG1, GTF2IRD1, MED23, NAT10, USP10, EHMT1, LRRC47, ZRSR2, NSMCE3, USP3, AGPS, RNGTT, EIF5B, FAR1, DCUN1D5, PDCD11, ING1, SNIP1, CTBP2, RNF2, TRIM27, ZFR, DNAJB11, TGIF1, ING3, GTF3C2, PARP1, SRSF6, NUP210, VDAC2, CCNL2, ZC3H11A, PDHB, LMNB2, SLC2A1, CBX2, FASN, SF3B3, EIF3A, SCML2, EXOC2, SNRPB2, DNAJB6, TFRC, AP2M1, SUZ12, GTF2H3, FAM76B, TOP3A, MED24, SYNE2, EXOSC7, PCBP1, PHF6, NDC1, YWHAG, CSTF1, AKAP8L, LRPAP1, ARCN1, ALDH3A2, PSMA6, THRAP3, MIDEAS, CETN2, ACO2, SFSWAP, RRP36, DDX56, CPSF4, RRP12, MED12, NUP188, PTMA, RCOR2, EBNA1BP2, CHAF1A, GTF3C3, TUBGCP2, RBBP4, WDR70, NSUN2, FBLL1, NCOR2, NOP10, SEC63, ACSL3, NCAPD2, PSMD13, AHNAK, PRRC2C, WBP11, DYNLL2, ZBTB44, LLGL2, GMPS, LMAN2, UBAP2, NUP214, FKBP3, HIRIP3, YARS2, EXOSC3, CHD8, SMARCC2, RBM14, ATR, DAZAP1, EIF2A, PWP2, ZNF48, CDK9, THOC3, CDC40, KRAS, ATP1A1, ZC3H13, VCL, DHX35, NOP14, TEX10, RPS23, MSH2, SRSF1, CACTIN, SCAF8, XRCC1, UBFD1, TAGLN2, BANF1, NOP58, USP7, PPP2CA, MAP7, EIF2B3, PRPF6, RBBP5, SPC24, RNMT, KDM1B, RPL22, MNT, DDX10, BRMS1L, ACTN4, GABPA, RPS24, TTC14, RFC1, BLM, GTF2H1, HSD17B4, EEF2, DDX19A, PCNA, ZNHIT6, TOMM70, PSMC2, CSRP2, PBDC1, AP2A2, POLR1E, IRF2BPL, ACD, NUP153, NCBP2, ERLIN2, NOL6, POR, NUP98, KHSRP, EIF2S1, MBIP, MAP1B, KDM4A, PGD, SMPD4, NOSIP, EMC8, LSG1, KDM1A, YWHAH, UTF1, NRF1, PPP1R7, WDR43, RFX1, ZNF516, CSNK2A2, RRS1, KPNA4, GNL3, PHC1, BBX, RDX, LSM3, AKAP9, EXOSC1, CD2BP2, CCDC137, TBL3, ENY2, KIN, SS18, ABCF2, CAPZB, SAP130, LRRC59, BZW1, SRP68, REXO4, PDCD6, SHMT1, TOP2B, INTS3, GRB2, CECR2, HNRNPA0, ZNF609, KDM2B, BAZ1B, YEATS4, ACLY, RRP7A, SSB, RAD21, AP1G1, SMARCD2, PDS5B, SP1, RNF40, HSPA4, MYBBP1A, CHD1, SUPT6H, DST, CRTAP, ERCC3, AHCY, EEF1G, NAA50, MORF4L1, POLD3, SVIL, SUDS3, ARID2, DRAP1, HELLS, HIC2, POLR1F, DNAJC8, CENPT, HDGFL2, SNTB2, POM121, CKAP5, CDC16, MBTD1, MED17, ELOB, EXOSC4, MOGS, SMNDC1, EIF4ENIF1, CDK11B, WDR55, METAP1, CENPP, MFAP1, GTPBP4, MCM6, THYN1, TMED9, FMR1, TET1, CTCF, MPRIP, DNMT1, HIRA, MTA3, NUCKS1, RPL19, N4BP3, SMARCD1, NDUFS1, SNRPB, PPIL1, L3MBTL3, MAPRE1, LPCAT1, SAE1, SF3A2, TAF9, SYF2, L3MBTL2, PES1, RREB1, PNN, MLEC, HSPA14, ORC3, RACK1, CDK2AP1, UBN2, PYCR1, POP1, XPO1, PSMC5, NSUN5, TASOR, PCGF2, RBM25, RBM15, DDX1, PA2G4, RBM22, CIT, RLF, H1-2, PFDN2, TIMELESS, ATP5F1B, EIF2D, BRD8, RPL24, SRPK1, SUMO1, ACSL4, OPA1, RSF1, SNRPA, KPNA1, SERPINH1, CPSF3, WAPL, RPS17, HNRNPA3, AHDC1, HP1BP3, HMOX1, AFF4, PRPF40A, AARS1, ANAPC4, TAF15, SCFD1, TRNT1, EZH2, AQR, ZGPAT, VARS1, TONSL, KMT2B, CDC73, ELF2, MDC1, RPP38, ZNF512, CCDC77, HSD17B12, NSRP1, EHD1, RCC1, EDC3, NUP42, ING5, ANKLE2, TDP1, ALKBH5, HAT1, RPA1, OGT, EIF3L, LAMB1, WARS1, INA, JADE3, RPS5, PAFAH1B1, PYCR2, GART, RBBP7, PLK1, HNRNPUL2, NOP16, SBNO1, CDC5L, NOP56, EHD4, LIG1, KDM2A, RBM6, TRIM28, TMEM201, KDM3B, C1QBP, NOP9, RBM5, PPP1R8, QKI, TCERG1, DGCR8, G3BP2, FBXL19, ASH2L, ZMAT2, DDX41, TECR, CPSF7, EXOC1, VPS72, SUMO2, SMARCA1, RSRC2, UPF1, DDX52, CCDC47, ORC4, NOM1, LARP1, SF3B2, NOL8, RPF2, DNAJC17, MIF, LIG3, RBMXL1, LENG8, SEC61A1, CSNK2B, SHROOM2, DDX6, DLGAP5, ARL14EP, NAA15, VPS25, ARIH1, CTNND1, NCKAP1, TXNL4A, KIF18B, ARID4B, ALDH2, DDOST, STAT3, AP2B1, ZC3H18, HDGF, TMA16, SLC4A1AP, LRRC40, MTHFD1L, DEK, DCAF7, DDX42, MND1, TADA3, H1-3, CCNL1, KAT6A, ITPR3, MCRS1, SMARCB1, ZMYM4, RRP8, H2AX, FARSB, MYL6, APEX1, SETDB1, SART1, AEBP2, NOC3L, PSMC3IP, RPL18A, DDX49, METTL16, EIF6, FHL3, POLR1D, TUBB2B, CWC25, KPNA6, MYO1B, CALU, USP39, SNRNP200, NAA25, PPIL3, ILKAP, CROCC, CD2AP, UTRN, COIL, RPL32, NCAPG, SRSF10, SPEN, BCOR, GNL2, POLA1, POLR1B, RRBP1, NMNAT1, LMAN1, HCFC1, RBM27, FHL1, CHMP4B, AP2S1, PDS5A, UHRF1, RPS21, RSU1, TAOK1, TIMM50, ZC3H4, LSM2, TRRAP, POLDIP3, EIF3F, BRD7, TAF1, NOL7, CSTF3, ARVCF, INTS9, SNU13, UBA2, LMO7, MED20, POLR1A, L1TD1, ITGB1, DHX30, KNOP1, CLTC, RPL4, PWWP2A, GTF2I, SINHCAF, PDAP1, RCOR1, UTP20, RPL3, ATP6V1B2, RPS15, GPATCH11, ZC3HC1, MRTO4, HDAC2, PRC1, NSD2, RRP1, ANXA11, DRG1, MED26, GPX4, SRPRA, NSFL1C, RAB10, RPP14, SMARCE1, GSK3B, RTF2, ELOC, POLR1C, TAF6L, KHDC4, DNAJA1, GLE1, POLE, DBN1, PPP2R5D, VAPB, FCF1, DDX39B, PUM2, ATP13A1, SMC4, COPA, SAP30BP, UCHL5, CTNNA1, RPL30, RPL38, RPF1, ZNF687, SF3B1, POLR2E, ZCCHC9, STAG3, OARD1, CAD, BAZ2A, RPS15A, G2E3, YWHAZ, KMT2A, SOAT1, CCNT2, MYO1E, ZNF24, UTP6, TINF2, CELF1, POLR2A, EPPK1, DIMT1, SDE2, WDR48, ANP32A, SIN3A, CSDE1, RSBN1L, MYH10, NELFCD, HLTF, IRF2BP2, ANAPC1, PDCD7, CPSF2, UBAP2L, FDFT1, BTAF1, PRPF31, EPC2, RANBP1, RPL35A, ACTR2, ECHS1, TNPO1, TIMM13, CLASRP, KRR1, ECT2, NES, TAF7, UBXN7, NAP1L1, RAD18, SENP2, ILF2, TMPO, EIF3C, ATAD5, TAF6, ACTN1, ATAD2B, PRP4K, SMARCAD1, ATXN2L, GRSF1, SPTBN2, RANGAP1, U2SURP, WDR36, RPL14, SOX2, GNL3L, POU5F1, CCT7, MORF4L2, DDX31, MPG, RPRD2, NUP160, NUP58, MED8, TPT1, MTHFD2, RNASEH2C, YWHAQ, KAT7, SEC11A, TRIP10, NIPBL, WDR5, SYMPK, NEFM, ARF6, FBXO28, RANBP2, ZDBF2, RAD50, RBMX2, TFAP2C, PABPC1, ESS2, SUPV3L1, PGRMC1, MLH1, DCAKD, ZNF143, WDR76, RACGAP1, DSP, REST, EIF5, PDLIM7, CHD2, NELFE, TAF3, ESF1, TOX4, RPS4X, PPP2R1B, FOXK2, PARD3, PIAS2, PCF11, MIS12, RBM8A, UTP25, EIF2B4, SLU7, NOB1, IGF2BP1, PLCB3, PPIH, ARHGAP5, EIF4B, CAND1, YTHDC1, RBM3, BRPF3, NACA, CDCA7L, SNAP23, CLASP1, TICRR, LAD1, KLF5, GABPB1, RPL7, PAWR, MAD2L1, PRPF38B, NUP88, RAB6A, STAG2, IGF2BP3, SPCS2, NIP7, HNRNPH1, POLD1, HMGN5, CKAP2, RPL27A, CUL4B, KDM5A, NUP107, CWF19L2, RMI1, ZRANB2, GTF3C5, EXOSC5, DDX23, ETF1, KIF20A, AATF, BOP1, MACF1, KAT6B, KIF2C, CLP1, NONO, UTP15, RPS25, TTF2, HNRNPM, ENAH, LRWD1, CHCHD3, MNAT1, SQSTM1, CAMSAP3, LARP7, PHF20, PACSIN2, CCNK, ATP2A2, ASPH, NUTF2, INCENP, ATRX, NUDC, CNOT9, PARN, INTS4, POLR2H, PRIM1, RCL1, HNRNPLL, HMG20A, WDR75, OXSR1, CYFIP1, RPS26, CCNB2, CAPZA2, DYNC1I2, BRCA1, ABCE1, EPRS1, CPNE3, CHEK1, DNMT3B, NSMCE1, UBP1, MAX, NUP43, DMAP1, RPA3, SETX, MSH3, HMG20B, SERBP1, VAPA, RPL18, NUP54, FAM50A, NUP205, CBX8, RBM33, NXF1, DNAJC7, CTBP1, ZNF512B, NUCLEOLIN, MTDH, MSH6, PDHA1, MED14, LUC7L, HNRNPR, POLR2B, ADNP, PPP2R5C, HMGB2, VIM, PFN1, ACTR6, HMGA1, MCM10, DHX8, IRF2BP1, NSF, EIF3E, TTK, ANAPC7, MYO5A, AGO2, DHCR7, PGAM1, ZC3H15, VPS35, NCOA5, CFDP1, PPWD1, TERF2, RRP1B, MEN1, USP36, RUVBL2, TJP2, SKIC8, ELOA, PFKP, RFC3, TRIM24, PSAT1, CCT4, HSPD1, UTP11, WIZ, PUM1, DDX3X, BPTF, GTF2F2, RPS6KA1, RBPMS, HMGXB4, SND1, TLK2, PHRF1, PAICS, CDCA2, HNRNPC, NFRKB, NUP85, ANXA2, DDX51, PTPN2, PAK4, TALDO1, SRRM2, ATP6V1A, SRRM1, GTF3C1, CCDC9, EZR, EP300, LSM4, SPICE1, MAPK1, VAT1, SAMD1, TOE1, SRRT, NKRF, DOT1L, GPATCH8, AFDN, LIMA1, MYBL2, MYO18A, NFATC2IP, ZMYM3, RAE1, EP400, GATAD2B, TAF1C, CXXC1, RPS27, GNB2, CTR9, TMED10, CCT8, ELL, RAD51, ZNF280C, BCAP31, WDR83, MOV10, ZCCHC7, ACTR8, DYNC1LI1, MCM2, INTS14, PPP1CC, RPL23, CKAP4, CTDSPL2, ISG20L2, KAT8, TERF1, SETD2, RPL10, TARS1, NUP35, TFCP2L1, CUL1, GTF2E2, KIF22, YTHDF1, RPS19, BARD1, SHMT2, RBM7, DPPA4, SSRP1, AFG3L2, HSP90AB1, RCC2, NOLC1, H1-5, SENP3, EXOSC10, GTF2F1, SRP14, MAK16, DNAJA2, NMT1, IGF2BP2, DDX55, RAB8A, GJA1, PIAS4, TPR, MIS18BP1, EMD, PRMT1, PSMD3, CSTF2T, PHAX, TAF4B, PTK7, KPNA3, HSD17B10, SMARCA5, IMP4, TBL2, WDR18, RRP9, BAZ1A, TAF1D, FXR2, SIN3B, FEN1, TRAP1, POLR2G, CCAR1, SMC3, UBE2S, ADD3, MELK, ZC3HAV1, HDAC3, ETFA, PSMC3, RBM26, CS, PRDX1, HYOU1, ACTR1A, NOP2, TRMT1L, FSCN1, DNAJB1, SSBP1, CUL5, TRIOBP, LRPPRC, ZMYND8, MED4, DLAT, SFPQ, SYNCRIP, NUDT21, HK2, ASNS, IMPDH2, EXOSC2, RPS16, BAG3, MSI1, ARPC2, INTS12, AKAP1, RPL34, IQGAP1, DNMT3A, LIMS1, XPO5, PROSER1, ARPC3, MEAF6, ZC3H14, CNOT1, ESCO2, SF3A1, RPAP3, IGF2R, DKC1, ISY1, NUSAP1, GPATCH4, PRPF19, ARID3A, PPHLN1, XRCC6, DDX50, TOP1, PRPF38A, CLK1, AFG2A, MED25, HADHA, AHCTF1, TAF5L, NUP155, KPNA2, MAD1L1, RRM1, PNO1, ELP3, MORC3, ZNF518A, RPS20, PRR12, CUL4A, RPS13, DDX24, NPM3, INTS13, WDR12, CC2D1A, RPS11, PDLIM5, ZSCAN21, RNASEH2B, NOL11, GTSE1, GPKOW, TERF2IP, UFL1, MCM3AP, RAD23B, MTREX, HK1, KHDRBS1, GTF2E1, TP53BP1, ERP44, PRKAR2A, FANCI, KARS1, GRWD1, SHPRH, RSL1D1, CKS2, CANX, CDYL, NCAPH2, PCID2, AURKB, SLC3A2, GRHL2, EMC2, U2AF2, SLC25A5, PPA1, RPS19BP1, PCYOX1, MSI2, H1-0, GNAI2, HSPH1, CENPF, PAK1IP1, TASOR2, MCM3, TRMT10C, DLG1, SRSF11, YJU2, BCL7C, MACROH2A2, MED16, ERCC2, DPF2, BRD1, SNRPG, SMAD2, MECP2, AP3B1, DSG2, FIP1L1, RNF213, CENPV, GPATCH1, PRDM2, CWC27, UBE2L3, NELFA, ILF3, GZF1, TNPO3, ANXA6, NKAP, AK4, RFC5, RNF169, HIP1, PPIG, PCBP2, TXNDC5, TMEM209, CBLL1, DCAF13, HMGA2, GNB1, PSRC1, CSNK2A1, IWS1, CABIN1, LAMC1, RNPC3, PNKP, NOP53, DHX38, WWP2, DDX18, PRPF3, ZWINT, MYL12A, NUMA1, PPP1R10, PFKL, MATR3, ZZZ3, FANCD2, CNBP, RPL10A, SNRPD1, ZSCAN10, GTF3C4, EXOSC9, RPL26

Column: 41556_2022_932_MOESM15_ESM.xlsx-Ext_Fig_4f-Gene_names
Genes (702): MYH9, HNF4A, SNRPC, TRIM39, BRCA1, PTBP3, CDC42BPB, OIP5, UBE3A, OXSR1, HSPA2, FYTTD1, VRK3, VAT1, SNRNP70, SF1, PAICS, UBA1, ZNHIT3, PYCR1, TSNAX, CDC42, BABAM1, PBX1, SPIN1, NUMB, LBR, CERT1, LENG8, KIAA1143, ARID4B, ZNF100, PSMC6, THUMPD1, WRAP73, DHX30, CABIN1, SUMO2, MAPK14, CDK2, TRMT1, DAXX, CORO7-PAM16, DFFB, NOL7, ZMYM2, NCOR2, RHOA, OSBPL8, SYK, SELENOO, OARD1, FTH1, UHRF1, NUDT9, TUT1, GPX4, TXNRD1, CYRIB, GIGYF2, MACROH2A2, EPB41L1, VWA5A, ATXN3, ZNF22, RO60, TNPO3, UBE2T, CORO1C, FKBP8, EXOC2, PPIL3, AP1S1, AQR, SRSF7, TFCP2, VTA1, AACS, TSEN34, SFMBT1, ERCC5, TEAD2, SETD1B, PRC1, ARHGEF1, SIRAL1, PPAN-P2RY11, WDR36, BAG6, ACAP2, RPS19BP1, ZMIZ1, ZNF787, HUWE1, TMED9, MCM4, EMC7, GNB1, NCBP1, CCT6A, TAF8, PDXP, VPS18, NEIL2, NUB1, DYNC1LI2, RAB3B, BRD1, H2AC6, FANCB, RACGAP1, ZNF532, POLE3, WDR82, ZMYND8, MTHFD1L, NUCLEOLIN, JUP, RPLP2, PABPC1, NELFA, KANSL1, KIF18B, NAP1L1, PATZ1, LEMD3, SHMT2, COG4, CHD1, UPF1, KLHL7, HNRNPA1, TRAF4, THOC7, ZNF280B, CDC37, CCNK, LRRC41, INTS2, NUP155, RECQL4, MED4, POLR3C, BAP1, SPCS2, NFYA, CAPZA1, TTLL12, ICE2, RREB1, COG6, PSME3IP1, ZNF668, THOC1, NUDT1, RAB5B, RAB3D, CLTC, SNX6, RXRB, TRPV1, LMAN1, RAVER1, WARS1, JADE2, PRKAG1, ANAPC7, HNRNPF, DDA1, GNL3L, DDX3X, CDH1, TRAFD1, RANGAP1, ACTR3, PSAT1, SYMPK, RERE, ENY2, CKAP4, MAGED2, XRCC6, MRTO4, SUPT20H, ZFX, PIAS2, TMPO, RPL6, CCDC22, IKBKG, H2BC12, LIG4, MED27, SRPK2, ORC2, RPL38, GPATCH11, CDK13, ZBED1, TFIP11, LRRC47, WDR47, HSPD1, ACTN1, AKR1B1, CS, NRF1, VPS25, STAU2, UBA6, RPL17, NUDT21, ZNF398, RPL15, SEC31A, RPS5, GPALPP1, RBM19, KRT18, BCL10, PAPOLA, ERI1, GIPC1, SULT1A4, ZC3H8, ZNF568, PPM1A, NAPA, FBXO28, HNRNPH3, NACC2, NAV2, SUMO1, CEP350, AP3M1, TFDP1, SEC11A, DDX39B, ZNF496, POLR2E, ARHGEF7, ENAH, BRD2, LUZP1, TARDBP, HNRNPD, EIF3B, DCAF13, USP13, WDR6, TBC1D13, UBE2L3, GPS1, ATP6V1H, ACSL3, PSMC3IP, BAG5, PIR, SNRNP35, TMEM43, SETD3, PMM1, POLR2D, TM9SF3, SH3GLB2, CHD4, RTF2, ZNF836, PWP1, SERPINB9, ANXA2, GET3, TRNT1, LACTB2, CDK5, SRSF5, MYL6B, PACSIN3, PSME3, FBXL18, RSBN1, FANCD2, TIMM50, SNTB2, ACD, RNF213, PEX1, ZCCHC17, CDCA7L, RAB14, MYCBP, TRIM33, PPIL1, TDP1, NMNAT1, MEN1, GATAD2A, WDR89, NOL8, LAMC1, UBAC1, ESRP2, ESYT1, MRE11, TCF12, USP4, EIF1AD, CYP51A1, PPP6C, COPS7B, MDH2, RBM3, AEN, NECAP2, RPLP0, PCMT1, VPS4A, RPL18, PA2G4, USP36, XRCC1, RANBP9, BANF1, ANKRD10, ZSCAN5A, RPL34, SSRP1, NAMPT, ERCC1, EHD4, NUP153, CLPX, KAT5, VGLL4, ZCCHC9, DEGS1, NCEH1, EAPP, ATP6V1G1, TMF1, AMZ2, PAFAH1B3, RAD18, HDGFL3, RPS24, CBFB, RBM28, PLCG2, ZNF691, RPRD1A, TRIM26, ELOC, RPL23, CASC3, TTF1, RBBP5, ARL8B, PICALM, RASSF7, UIMC1, AP2M1, CUL3, ERF, DDX46, EIF5, RRAD, SMC2, TOPORS, DNAJA2, MED24, POLD1, SUGP2, RPL27, PSMD13, UGP2, RIOX1, AIMP2, LENG9, SF3A1, HELLS, PSMA2, DDX55, NOLC1, ZNF48, TRAF2, RAP1B, HMGCS1, NACC1, RPS15, PAK4, SHCBP1, FXR1, CYB5R3, CTNNBL1, PPP4C, RAB5A, STK35, DPF2, EFHD2, LYPLA1, OTUD5, CHORDC1, COPZ1, UBAC2, KLHL18, THYN1, SMARCC2, DIAPH1, FILIP1, SMARCE1, ELOA, RAB6A, ARF1, SS18, CSDE1, MRPS7, CLIP1, LEMD2, BCL9L, RP9, KDM4B, DDX23, MYO6, POLR3G, CACYBP, HSP90AB1, IPO5, BECN1, TJP2, TTF2, RNF40, POU2F1, FAHD2A, FGF2, DCUN1D5, UBE2M, NUMA1, GIT1, LASP1, ASCC2, PPP5C, DHFR, REPIN1, NUTF2, SPART, RPS26, NPLOC4, ZNF595, NCOR1, FERMT2, CCDC124, GABPB1, ZNF195, RPL32, ZNF268, USO1, MRPL44, CNOT12, RBM15, CORO1B, MNAT1, TNPO2, RECQL5, ATG16L1, MPP2, TRMT112, RNASEH2C, PSME2, NUF2, TMA7, USP8, PPP1CC, HERC4, RPL29, PHF5A, YWHAH, PTGES3, EIF3J, EIF4ENIF1, INTS6, ATP13A1, ARFGAP3, G3BP2, EPN1, PAK1, CAB39, CTDSPL2, UBP1, KLF3, RECQL, BIRC5, HMGB1, CPSF2, RBM47, PHRF1, TAF6L, EXOSC7, DLAT, ACAA1, EPPK1, PDIA4, PRKAR2A, RAB8A, SP8, COPS5, CDC16, RPS9, APEH, ATM, MAD2L2, MED6, VDAC2, SRSF2, RAB21, GTF2F2, DUS2, SMARCD1, ILK, CUL1, TREX1, ING1, ARID4A, DOCK9, TAF1D, ZNF607, CIP2A, ACBD3, PDLIM5, ARFGEF1, WDR48, LCP1, GNPNAT1, SRPK1, ILF3, SEC24C, AKAP9, RAB5C, ATP6V1C1, PPIP5K2, CTNNB1, PDHA1, CDK9, TERF1, DSCC1, CCDC6, ENO1, RAB2A, OCLN, SLC4A1AP, ANLN, EHMT2, INTS12, GMNN, ABCF2, VARS1, VCL, ZWINT, HSPA1A, RBM8A, SCAF8, RPSA, BCL9, PAF1, RBM5, KCTD1, EEF1B2, RIPK1, WDR77, CDCA5, BZW2, SPECC1, EIF3C, MYO18A, FKBP15, RAD21, BZW1, NADK, SERPINH1, TNPO1, NARF, TFPT, WBP11, VASP, CASP8AP2, SIRT1, ABT1, FAM120B, ACLY, HECTD1, GNL1, SPTAN1, PSPH, RCC2, RPL7L1, SAP30BP, NFRKB, GAPVD1, ANKRD28, METTL1, ACAA2, ELF1, KLC4, UBL5, PPP2R5D, RPL30, ESCO1, DENR, PRKRIP1, TEAD4, ADSS2, DHX29, IQGAP1, ZCRB1, HADH, AMBRA1, DNMT1, PPIL2, NAP1L4, FAM32A, NF2, INTS11, RFC3, BRD3, CEP95, ERH, CLASRP, PSRC1, AP1M1, PRKCSH, SH3GLB1, TRIM38, ATF7IP, PTGR1, ALDOC, PRDM14, CFAP99, CPNE3, ORC6, HENMT1, ELF3, SEC14L1, CD2BP2, NOMO1, ZNF444, PARP1, ZNF106, BTAF1, TEX10, SPTLC1, HDLBP, P4HB, HNRNPDL, GPX2, SAE1, GAR1, DDX18, DDOST, NUDT4, PRP4K, UBXN1, LRRFIP2, EXOC3, XRCC4, CUL2, HLTF, XPC, HK1, MTA2, TMED10, VPS4B, EIF4A3, INO80, MED13, USP37, CENPI, RMND1, AAMP, YTHDF3, ATAD2, ZFPL1, SRSF8, POLD3, GPX1, MID1, ASRGL1, NKTR, KTN1, SLC27A4, LANCL1, SERPINB6, JADE3, HSPH1, DHCR7, KPNA3, ITSN2, IQGAP2, POT1, AHCYL1, VPS39, BRPF3, SNAPC4, MYEF2

Column: 41556_2022_932_MOESM15_ESM.xlsx-Ext_Fig_4g-Gene_names
Genes (514): AKR1B1, ARID4A, CDC26, HNRNPK, TAF6L, SSRP1, ACOX1, ARID4B, THUMPD3, SYN2, ICE2, HINFP, VPS25, EXOC1, RPL29, RAB34, ARMC9, ARPC5L, FHOD1, HDGFL3, USO1, DNAJA2, FTH1, RBM19, PTBP3, BAHD1, MEN1, TBC1D13, KCTD18, EPHA2, SS18L2, LAMC1, TFDP1, MTDH, VRK3, CDK2, NACC1, ARPP19, EXOC2, NUCLEOLIN, SDCBP, FAHD2A, MRE11, CABIN1, TTC19, NF2, SUMO1, IMPACT, ZFPL1, NKTR, CHORDC1, HSPG2, SDF4, FOXA3, NAMPT, RAB9A, ZNF324, ERI1, TTYH3, RIDA, LRRC3B, SLC44A1, EIF3J, CLIP1, VANGL1, DNMT1, WDFY3, LAMB2, SNTB2, GEMIN8, PDHA1, OTUD5, WDR48, RBBP8, TRAFD1, KIAA1143, ACBD3, BPNT2, HAUS2, ZNF22, DYNC1LI2, CASC3, NUP155, NPLOC4, ABT1, INO80, ATP6V1H, ATP13A1, FBXL18, GATAD2A, AMBRA1, IMPA1, TSEN34, PRC1, CNOT3, PPIL1, SETD3, XPR1, THYN1, UBE2T, ZNF331, RHBDD3, KLF3, TRNT1, TFPT, UBR4, RAB3A, TJP2, DPF2, XRCC1, PRKCSH, AMZ2, SIRT1, FANCD2, SLC27A4, ATP6V1C1, ARHGEF7, EIF3B, RPL7L1, TEAD2, CTPS2, RAD18, HNRNPD, TREX1, KPNA3, GMPPA, ID3, ACTN1, XRCC6, TNPO1, PSAT1, EXOC3, ARG2, RANBP9, PAICS, BRD3, ZCCHC9, MRPL44, ARFGAP3, LEMD3, FNDC3A, DFFA, FYTTD1, PPIL2, CUL3, CTDSPL2, ZNF160, GAPVD1, SF1, MAP2, PAK1, EPN1, RO60, BDH2, SERPINB6, SRSF5, PPP6C, VPS52, EBP, POLR2K, FAM111A, DCUN1D5, DAG1, RNH1, SMARCD1, CASP8AP2, ELOA, SMC2, CDCA5, TTF2, EEF1B2, LENG8, ANKRD10, MNAT1, NACC2, NFAT5, POLD1, ZNF106, MRPL2, DFFB, NBPF12, SPATS2, NEK9, CARS1, ZBTB3, POT1, MED4, ITPK1, PIR, ANKRD28, MAP1B, VPS18, EHD4, XRCC4, AQR, ERCC1, NME7, SEC61G, ENY2, CKAP4, THOC7, EIF4A3, RPS9, MAPK14, CDK13, CPSF2, BAG5, ZNF24, ANKZF1, SFMBT1, ASAP3, ARHGEF1, SPG21, CDC34, IFT20, CDH2, HNRNPH3, TRMT112, SH3GLB2, POLR3H, UIMC1, UBA1, NEDD4, CYB5R3, KCTD10, ARFGEF1, LASP1, NUP153, TMPO, PRMT7, RBBP5, COPS5, RMDN3, CORO1B, KLC3, SORL1, RPRD1A, CERT1, RNF6, CLTB, MYL6B, KTN1, MAGED4, BRD1, AP3S2, GTPBP2, ELF3, CACYBP, GNPNAT1, MACROH2A2, CCP110, KLHL7, WDR82, RAB4B, NUDT4, SUMO2, BZW1, RAD21, RERE, BCL9, HNRNPA1, NUMA1, SYNRG, SPIN2B, OCIAD1, LRRC47, NAPA, CSRP2, PA2G4, SEC24C, ASCC1, RAB38, CPNE3, CSDE1, NUF2, LRSAM1, BCORL1, PRKX, PALD1, SRSF8, INTS12, ZNF195, TFCP2, SYMPK, CCDC6, PATZ1, ODF2, DUSP6, RABEPK, CNOT12, ASF1B, OSTC, RAB5B, PAAF1, PRP4K, AUTS2, RBM5, IRS1, ALG2, TBL1Y, RHOA, KLC4, SNRNP70, TRIM39, KIF1B, YWHAH, SAP30BP, ACLY, VPS37B, XPC, EIF5, PRKCD, PHF5A, HNRNPF, SNRNP35, HUWE1, CABLES1, ZMIZ1, MED27, RBM3, CNOT4, TAF13, TSNAX, TAF8, UPF1, CLPX, CDC37, AEN, CARD11, CCNK, ORC2, COL1A2, TRIM38, AACS, MAPRE2, YBX3, TEX10, FILIP1, VCL, GAR1, ARF1, SMARCC2, NEDD1, VPS4A, MAGED1, DDX18, PRKRIP1, TMEM43, MAP4K2, TBC1D7, ZNF787, MAPK7, NFRKB, ZNF100, DHX30, FASTKD2, PPP1CC, INTS6, OXSR1, DUS2, WDR77, ENO1, ACBD6, ZCRB1, RNF111, RAB5A, TERF1, CTTNBP2NL, LACTB2, DSCC1, POLE3, PSMD13, DCAF13, MAGI3, PRKACA, MTA2, ACTR3, ARMCX2, POLR2D, SF3A1, TAOK1, SYCP3, EVPL, PPP1R26, MID1, VGLL4, KAT5, GPX1, PTGES3, SATB1, SRPK1, EPPK1, NEK6, PLD3, MAD2L2, AP3M1, BRPF3, ZNF32, ANLN, SDHA, CHKA, ZNF607, ARMCX3, LBR, GTF2F2, CEP350, METTL1, RECQL, ZNF329, IQGAP2, AKT1S1, TMF1, ADAM10, CTNNB1, SRPK2, RIC8B, HDLBP, UBA6, RAB23, PLEKHA5, VAT1, SH3GL3, RPL18, H2BC12, ATP2B1, DTX3, PTGR1, SYK, FCHSD2, LUZP1, ALDOC, PCED1B, GMPPB, SETX, RREB1, BCAT1, THUMPD1, ZMYM2, HERC4, TRIM33, RPL38, PACS1, NCBP1, DEGS1, EIF4ENIF1, TRIM26, AHCYL1, PPP1R12C, RAB8A, PTP4A1, TMED10, ZNF226, PIK3R2, CDC16, LRRC8A, ATP6V1G1, KLHL18, UBAC1, NRF1, ESYT1, DDA1, RPS26, TCF12, NUDT1, BAP1, HSPH1, NFIL3, HSP90AB1, VWA5A, EDNRB, RBM28, LEMD2, RAB5C, CYRIB, FERMT2, USP44, KEAP1, HMGN4, CNP, SPTAN1, APEH, PPP1R13L, ABCB6, PDLIM5, UBE2M, MAPKAP1, SAE1, ZKSCAN8, SPTLC1, HMGB1, PAFAH1B3, SPATS2L, CDCA7L, CHMP2A, ATP11C, PARP1, RPL15, HNRNPDL, RAB2A, CDK18, PCGF2, HELZ, VPS4B, TRAF4, SERPINB9, DGKA, SUN2, SIRT5, TCHP, ASCC2, HSDL2, ZNF444, RFC3, RANGAP1

Column: 41556_2022_932_MOESM13_ESM.xlsx-Ext_Fig_2b-Names
Genes (352): BMS1, PCBP2, GLDC, ARID3B, RPL34, MYBBP1A, EEF2, H1-0, CENPV, ILF3, ALPG, RSRC2, RPS20, KRT19, CCT4, BANF1, PRPF19, PWWP2A, HNRNPA2B1, LUC7L2, API5, CEBPZ, PLEC, SHMT2, NOC2L, NOP2, EIF1AX, ELAVL1, LRRC59, RPS7, HDHD5, SMC1A, WDR43, NME1, CCDC124, RAD23B, RBM34, RPF1, P4HB, TPR, NOL11, DDX21, PRPF3, PSIP1, LMNA, SNRPD1, IGFBP2, POLR1G, RPS17, MYH10, VEZF1, HNRNPU, IGF2BP3, TMPO, H1-3, LIN28A, PNO1, CHMP5, GLYR1, SRPRA, RPS11, SNW1, MPHOSPH10, RPS12, RPL8, LYAR, NUCKS1, NOL7, DDX50, ALYREF, RPS19BP1, DPY30, DKC1, LSG1, CDCA8, PICALM, ZMAT2, DDX10, RPL7, NOC3L, SARNP, LSM14A, GORAB, ITGA6, CHMP4B, KRR1, RBM25, NOP16, PABPC1, EDF1, SART1, TRIM28, SNRPB2, ZCCHC3, BAZ1B, NUP98, H1-2, H2AZ2, CPSF1, HMGN1, DIMT1, SNRPE, PDIA6, ARL6IP4, CCDC86, SFPQ, HMGA2, THRAP3, UTP18, PDIA4, SUPT16H, EEF1D, RBPMS, PTBP2, HSPD1, RRP15, KHSRP, CIRBP, DNAJB11, SLC25A5, RPL3, RSL1D1, PIN4, UTF1, ALKBH5, PDS5B, H1-5, HSPA5, SOX15, TCP1, TARDBP, LSM3, S100A13, SLTM, SMNDC1, RPL35, MACROH2A1, PPIG, RBMX, SRSF11, GNL3, TOP1, SAMD1, INCENP, KHDC1L, SORBS2, DDX42, DNMT3B, NOB1, AATF, TRIOBP, CLDN6, UTP11, KRI1, DDX39B, CTCF, IGF2BP1, ACSL4, DNMT3A, RPS27, DBN1, EPPK1, ANXA2, RPS29, SAFB, UTP15, WDR33, CHAMP1, DNAJC8, PDAP1, DHX15, PUM3, MSH2, LARP1, PYM1, PRPF40A, CDV3, RBM4B, MAK16, H2AX, SYNCRIP, LONP2, MEAF6, RNPS1, TUFM, RPL14, H2BC13, PABPC4, CORO1C, CTNNA1, CGGBP1, PINX1, HNRNPH1, MRTO4, POLDIP3, NOL10, HSPA8, DPPA4, SERPINH1, RPS14, SUGP1, RPL7A, BCLAF1, KNOP1, YBX1, RCL1, PNN, VIM, SF3B3, EIF6, NOP58, SRP9, AHCTF1, DEK, DNTTIP2, ZNF581, SMC3, NUP93, TUBB4A, UBTF, FXR1, TAF15, RBM8A, RPS25, CDC5L, SON, HMGA1, NGDN, PDHB, HYOU1, OAT, RPL10A, SERBP1, CC2D1A, RPS18, RBM39, CALM2, PRDX3, FLNB, L1TD1, ACTG1, UTP14A, NAT10, PABPN1, HP1BP3, SRP14, BRIX1, RPL36, TUBB, TOMM34, RTN4, NIP7, SALL4, PRDX1, RRP1B, PLRG1, MYH9, HIRIP3, HDGFL2, SNRNP200, RPS16, TOP2B, LAMA1, NUP133, RRS1, PHF6, U2AF2, AKAP17A, GPATCH4, BUD31, NASP, RPLP0, FKBP3, ISY1, AP2A1, DNMT3L, UTP3, RPL4, CLTA, RTCB, EXOSC5, SF3B1, NIFK, MPHOSPH8, PSMD6, MKI67, CEBPB, BCAS2, PNPT1, CDK5RAP3, RPS10, RRP36, SMARCA5, PSPC1, RPS13, SNU13, PSMD2, C1orf35, RUVBL2, DHX9, TCERG1, RPL12, CCAR2, DDB1, DDX54, PHIP, DDX19A, GLE1, DDX52, SNRPD2, H1-10, FLNA, NOP56, ALDH18A1, DNAJC17, LMNB2, RPF2, ATP5PO, MFAP1, SLIRP, SLX9, NOP10, SNRPF, USP39, ZIC2, H1-1, DNAJA1, FASN, HNRNPA0, SRSF3, TCOF1, DDX49, RAE1, HNRNPM, SF3B2, FTSJ3, HMGB3, RPS3, RCC2, CWC15, PHGDH, AIFM1, KHDRBS1, LMNB1, RPL23A, UFL1, RRP9, IGF2BP2, RACK1, GULP1, RBM22, AARS2

Column: 41556_2022_932_MOESM12_ESM.xlsx-Ext_Fig_1c-Gene_names
Genes (58): SKIC8, CTBP1, PPP1CC, ACTL6A, BRD8, SMARCA5, CTR9, CECR2, ARID1A, SAP30, CHD6, RBBP4, RBBP7, RCOR1, LEO1, BRD3, SAP18, SMARCC2, SAP130, MTA3, BRD9, SMARCD1, HDAC2, SUDS3, BAZ1A, BRD4, MTA1, BPTF, BCL7C, SIN3B, CHD4, PAF1, PPP1CA, GATAD2B, MBD3, CDC73, SS18, BAZ1B, HCFC1, SMARCB1, SMARCE1, SMARCC1, SMARCD2, BAZ2A, BRD7, CTBP2, GATAD2A, CHD3, RTF1, RCOR2, HDAC1, SIN3A, RCOR3, MTA2, SAP30BP, OGT, ARID1B, BRD2
